Paper: PMC7343741
Source: Rummagene, which extracts columns of genes from supplementary tables. Genes are given as human symbols even where the study used another organism, and not in the table's order.

Column: 418_2020_Article_1866.nxml--Gene
Caption: symbols, fold changes in expression and corrected p values was also shown in Table **2**  Gene symbols, fold changes in expression and corrected p values of studied genesARBTG2CCND2CYR61EGR1EGR2EIF2AK3ESR1FOSHSPA4ID1ID2IGFBP7IHHINSRKLF10MMP14PHIPPLD1SERPINH1TACR3TGFBR3TXNIPUBE2BVCP
Genes (25): ID2 BTG2 ESR1 UBE2B PHIP CCND2 AR ID1 TGFBR3 MMP14 SERPINH1 KLF10 EIF2AK3 VCP EGR1 PLD1 IHH FOS HSPA4 TXNIP INSR TACR3 EGR2 CCN1 IGFBP7
